Paper: PMC12547954
Source: Rummagene, which extracts columns of genes from supplementary tables. Genes are given as human symbols even where the study used another organism, and not in the table's order.

Column: mmc2.xlsx-Table_S2-Unnamed_1
Genes (365): MUC5B, CD19, GJA1, AKAP7, ATP1B2, HGH1, PVR, NCALD, CD200, STX17, GSTCD, EXOC3L2, KITLG, PCDH18, RUNDC3A, NDN, ATP6V0E2, TAGLN, MYO7A, RUFY2, GRIK5, CLBA1, MYO1B, HENMT1, ABTB2, TP73, PTPRS, ZNF683, GPR25, NPAS2, MREG, HIPK2, CALHM6, UNC79, RASL11B, RSBN1, IL17F, NUAK2, SMTNL2, FCMR, ACYP1, DERL3, JCHAIN, ESRP2, KLRC1, TULP4, SCML4, SIPA1L2, GP1BA, KIF2C, RACGAP1, ADAMTSL2, KNSTRN, ITM2A, TRPM6, NACAD, TCEA3, FRRS1, TROAP, ISYNA1, OCA2, PIWIL4, AEBP1, PARD6B, DNAH10, TBXA2R, HACE1, STK17B, TGFB3, SETBP1, BAG2, ENTPD2, ZNF283, MTRR, NALCN, DDI2, DYNLRB2, SSC4D, COQ9, LSM11, CENPF, MTMR7, KIF4A, L3HYPDH, CKS1B, NAPSA, MARVELD2, CD79B, KLF9, SLC10A1, ZNF76, CTSK, CCDC68, MECR, TOX, FHIP1A, ABCC3, MSRA, PGP, FZD3, RAB40B, PER2, LYPLAL1, ABI3, RYR1, PLA2G4F, COQ10A, ADGRL2, PTCH2, STOML3, UBE2T, PAX5, RORC, VIL1, YBX2, TNFRSF17, HSD11B1L, SPRY1, ORC1, VANGL1, ZNF383, SYNGAP1, MIXL1, RPP25, IZUMO1, MRPL57, CORO2B, ZDHHC21, B3GALNT1, GBGT1, PACSIN1, PRKD2, FOXM1, PTK7, CLMN, DTX1, KLF2, KCNQ5, SPAG5, LIPC, SAT2, POU2AF1, TERT, WNT5B, SPDL1, CDC25A, NLGN2, EZH2, CUBN, TUB, NTN4, IKZF2, PRRT2, PLEKHG5, TMOD4, MSMP, KDR, MPP2, HS2ST1, TIGIT, TFPI2, NSUN4, TTYH1, DBF4B, PTPRD, TCIM, CTLA4, NLGN3, GFPT1, CXXC5, ATP8A2, HSPA12B, ENOX1, SUPT7L, ZNF146, ZNF232, ZNF865, NKG7, MYH7B, NCR3, PIGO, BCAR3, ZWINT, LRMDA, SPIRE1, KIF22, CCR8, FBN3, PTPRB, PLB1, VASH1, MRI1, SCN4A, COL18A1, BUB1, PTGES3L, SBK1, BSPRY, ACOT7, LRRC58, PIAS3, KIAA0408, MFHAS1, MUC1, TYMS, ID3, FCRL3, TG, DNALI1, UPRT, EPS8L1, PLCD4, MTFP1, CDCA7, ADAMTS6, NIBAN3, RUSC1, TUBB4A, RNF217, TOP2A, AGPAT3, TRIB3, WNT8B, CDC20, IRF4, ALDH1A2, TUBG2, E2F8, CALB2, TCF19, DIP2C, ARHGEF10, PDE1C, DBNDD1, CENPW, DPYSL5, DMPK, ZNF469, PDE6C, CGNL1, CPAP, GPR15, SLC24A4, GPRIN1, ZNF404, ASF1B, UHRF1, EVPL, SLC4A10, SCRN1, DEPDC7, GZMA, TRIM46, PIWIL2, NPM2, NEK2, NLRP6, TIPIN, TTN, DMWD, ZDHHC14, RAB15, ALCAM, SPIB, PTER, ZNF275, ENDOG, DNER, CHPF, PLEKHD1, MCM5, BLK, CRIP3, STAC2, KIFC1, TCF7L1, DMRT1, ORC6, ATP2A1, COBLL1, PRAG1, RANBP17, TGFB1I1, DPEP1, EFEMP1, BHLHE41, FDXACB1, FAM163A, LIF, PROC, NEMP1, ADGRG1, LRRC43, PTGIS, SGO2, PXDN, MYL6B, CACNA1I, GINS2, LRRN4CL, IFT25, BARD1, EEF1A2, RTN4RL2, FCRL5, CKS2, WWOX, SERPINF1, KIF23, SCML2, AURKB, RETREG1, TICRR, ICA1L, GCM2, ARHGAP24, ITM2C, MEGF6, ZNF496, TMEM63C, MYBPC2, CARD10, ZNF784, PDYN, FAM217A, SLC4A11, IBA57, CDCA5, CCDC40, PCDH1, RSAD2, KIF26A, CIT, RRM2, PMEL, BEND5, GPC1, MRC2, PABIR3, ELAPOR1, AHCTF1, PDE4C, ZNF529, MEX3D, EGFL7, YARS2, BGLAP, SLC16A13, PALS1, TTK, MYBL2, ESYT3, NPDC1, MKI67, FZD6, CR2, PANX1, CACNA1C, FOXP3, BTBD8, VASH2, ZNF77, CRYGS, RBM41, B3GNT7

Column: mmc2.xlsx-Table_S3-Unnamed_1
Genes (289): SLC17A9, ZBTB16, UBXN11, TRIM6, VSIG4, SLC25A29, CGNL1, COLGALT2, SPIRE2, CILP2, RBP1, SMPDL3A, SLC51B, RASGEF1B, COL22A1, COQ9, NFASC, CACNG4, MAP6D1, CDON, PFKFB3, CDCA5, CERKL, NOS1, SLC5A5, FKBP5, SYNDIG1, ARHGEF39, OTOA, TNFRSF13C, TNFRSF17, CDKL5, LMNTD2, TERT, LY96, ATP8A2, ACKR4, GRK5, MAP10, OSR2, PALM, RNF144A, IL1R1, SLC35D2, NET1, CTSL, GNG12, TMEM237, OSM, CD274, TNFRSF8, IGFBP4, RNF17, CDCA7, MYOM1, TIMP3, ADA, EEF1A2, DPEP1, IRS2, SPDL1, TBX19, C7, ANK2, STBD1, STON1, SLC9B1, AMN, CNTNAP2, AFMID, PJA1, DNER, LRRC73, TNFSF18, TBC1D30, STK17B, MYO3A, EMB, SEMA3C, SAMD10, AEBP1, SLC25A4, IGFBP6, KIF22, JPH1, MASP1, EPB41L3, CRIP3, CNBD1, PPFIA2, ENTPD2, PERP, PGP, KIF26A, ALKBH6, FER1L6, AURKB, KIFC3, CDH1, ADGB, CA6, NPM2, IL1R2, DTX3, OGFRL1, CD19, C4BPB, CXCL8, ERI3, DONSON, RANBP17, ISM2, ABCC4, EPHB4, PLB1, SLC26A5, TPST2, SPATS2L, MYL7, SPRY1, NHLRC1, CCDC146, ESM1, PRDM1, TIMP4, PDXK, NAIP, ARHGAP29, MT-CO2, CAPN2, JCHAIN, ADAMTS20, TBXA2R, EPS8L1, CCNJL, EFHC2, DNASE1, FAM47E, HDAC11, ID3, KIF4A, EARS2, WNT2B, TMEM170B, METTL6, ATP1A3, PXDN, PTCH2, PDZD8, GRM4, STMN3, CEBPB, GIPC3, PDF, DACT2, YBX2, CALB2, FNDC3B, LRP6, NDNF, BUB1B, IGFALS, TEAD3, ENAH, FANCD2, SAMSN1, BMP1, SCG5, MRC2, QTRT1, CAMK2B, TMEM231, DNTT, NLGN3, PLS3, NLE1, KIF2C, EFEMP1, NACC2, LAMA5, ADAMTS9, LIN7A, PKDREJ, NDUFAF6, RRM2, CLBA1, PIWIL2, SNED1, IGSF6, CCR7, PTGER2, RSBN1, GALNT4, S100A8, FBN3, ARMC12, ASIC3, CLEC10A, MKI67, DUSP1, IL18RAP, HSF4, DGKG, CRISPLD2, TFAP4, PMEL, ATP6V1E2, MAD2L1, CENPT, JAM2, KIFC1, PLA2G4F, PER1, S100A12, TMEM144, DPYSL5, MYO3B, WDPCP, KHDRBS3, ARHGAP24, KLHL28, COL18A1, GPR141, SMOC1, FOXM1, DYNLRB2, HCN3, CDC42EP5, OASL, GRAMD1C, SOD2, CHN1, BFSP1, STOM, ASTN1, SHROOM4, CARD6, CHST2, CD79B, CHRM3, CALHM6, TTLL10, RAB40B, RO60, GPR87, KCNT1, TKTL1, TRIM47, TROAP, ADRB2, CNGA4, LRFN3, SPIB, SMIM3, SLC8A1, GFOD1, PRRT2, NCALD, RAB7B, HJURP, FSIP1, EVI5, PLAUR, CLVS2, KCNH3, ADAMTSL2, CMKLR1, PVR, ANKRD24, TCIM, CNTNAP1, LIN7B, AGBL3, PTTG1, OBSCN, ASF1B, RAX2, CCR10, E2F8, ISYNA1, RASL12, FOXRED2, PTK7, MIA, TRH, CENPL, CLCN2, LTBP2, RHBDL1

Column: mmc2.xlsx-Table_S4-Unnamed_1
Genes (534): ASPHD2, ATP2A1, EFCAB9, KLF9, MTMR9, MTHFS, IGIP, WNT2B, MTFMT, SLC51B, ICA1L, TTLL4, MFHAS1, NHLRC2, CCNJL, ZBED8L, TBX19, ANGPTL2, AGPAT3, GNRH1, WDPCP, TIMP2, MTRR, ZNF287, OXTR, IRAK2, IL18RAP, DDI2, GPR15, ESYT3, GLDC, CNGA4, SEC24A, TXNDC16, SLC35F5, TRIM6, LIN7A, PPFIA2, DMRT1, FAM135A, BCL2L11, ZFYVE16, STYK1, DONSON, TLR1, OGFRL1, LRRN4CL, PTPN4, NDFIP2, NIPAL4, APAF1, NAF1, TXNDC2, SMIM3, TNS1, AGBL3, CPT1A, N4BP2, APC, ZNF529, GNS, BMP1, BACH2, SLC9A9, MYO3A, TBL1XR1, CDKL5, HERPUD2, ADGRL2, COQ9, PDZD8, POC1B, RARS2, SSH2, TBC1D14, CPD, PLD1, HS2ST1, RTL5, COL25A1, ATP8A1, KLHL28, DDIT4, RBM12B, LRRC58, OCA2, PER1, UBAP1L, MYOM1, CIT, ARMC12, CMYA5, DTX1, MAP6D1, SEPSECS, PRSS53, AHI1, CNTNAP2, ZBTB16, DUSP1, RESF1, GCNT3, HAVCR2, ZNF683, OLFML3, IGSF6, ALCAM, TNFRSF10A, ZSCAN2, BEND4, LAMP3, POMK, GRK5, RASL12, ALDH1A1, COLGALT2, ARAP2, CABYR, ABCC9, ZBTB41, INSL3, XPNPEP3, SLC10A1, BTG2, SASS6, SCN8A, TANC1, RSPRY1, SREK1IP1, PTPN13, CAMK2B, ENPEP, RALB, ZNF77, UTP25, MSMP, ZNF865, SMTNL2, MEGF9, IKZF2, HEATR5A, CD101, SPIRE1, PLK1, IFT25, ATP1B2, DAB2IP, CILP2, GFAP, ITGB4, PLS3, RNFT2, PDXK, CARD6, TRAPPC10, IKZF3, ZBTB5, SYNM, RC3H2, TXNIP, MRI1, PDE6C, ZDHHC23, KDM7A, TRIM35, RXYLT1, PDYN, CEP170B, RO60, SBK1, TIGD4, SLC9A1, DMPK, TMOD4, PRDM1, CLYBL, FAM78B, F2RL2, ZBTB2, P2RY12, USP31, GZMK, APC2, IL1R2, WEE1, GRIA4, AFMID, HSD3B7, SLC19A2, MTCL1, FNBP1L, AMN1, APPL1, CLNK, BASP1, STK17B, APLP2, TNFSF8, CALB2, CENPM, IL2RA, ZNF581, MPP2, SETBP1, NDNF, GFRA3, PIWIL2, SFMBT1, PHLDA1, FNDC3B, KCNH8, ABCA1, KCNJ2, PURB, STAU2, KAT6A, FRS2, PDE4D, PRSS36, GFOD1, TMPRSS9, FER1L6, UHRF1, CENATAC, WDR72, RECQL, USP49, CHML, GPR55, ZNF382, SLC35A1, ITGA1, SMAP2, SLC16A7, NET1, CMTM4, ALDH1A2, KLF15, MEGF11, LATS2, BTBD7, SMIM35, AMOTL1, ITPRIPL1, IQCF5, PIAS3, TFRC, LAMA4, PROCR, ZNF146, LNPEP, WDR17, NUP62CL, IRAK3, RUFY4, MYL6B, ABCC4, TXLNB, DNALI1, AGO3, FOXP3, CHRM3, UBIAD1, NINL, CSPG5, PLSCR4, HACD2, PGP, CENPU, NEDD4L, EDAR, HEG1, TMEM185B, PLAUR, SMOC1, STAM2, GRM4, AKAP13, KIF5C, TBC1D8B, HS3ST3A1, SHPRH, WNK2, ZNF445, PER2, EDARADD, ADAM19, CRTC3, LIMS1, TRIM50, GFPT1, IRS2, REL, LRIF1, CASP7, FAM199X, NACAD, ALG2, ACSM3, FAM107B, CCDC146, IZUMO1, CDC42EP3, MIXL1, FASLG, ATP8B4, KMT2C, IRGQ, ST6GAL1, NSUN3, GNAI1, CMKLR1, SLC5A3, NIPAL1, GPR161, CAPN3, TAGLN3, SAMD12, GP1BA, PLAC9, RHBDL2, STX17, CXCL8, GJA5, LCT, STBD1, CCDC40, ARHGAP31, TMEM70, SAMSN1, SLC35A3, SIAH1, RBKS, ATP11B, RBM41, SLCO4C1, CACUL1, IL18R1, TNIK, MUC5B, TIRAP, NFAT5, ZNF341, ADAMTS20, ACVR2A, CXCR4, SLC25A27, CSRNP2, CRISPLD2, ASAP2, NAB1, STAG3, AVIL, LRP6, KLRD1, BEND3, TPH2, SELENOP, EDEM3, POLR1B, UBR7, RBM15, KLF13, NFKBIA, DPYSL2, FKBP5, BFSP1, KLRC1, CFAP53, CA1, NEMP1, TNFSF18, CD109, ATP13A3, PPARA, HIPK2, FAM114A1, AQP1, AP3M2, SLC26A2, ABCC3, SOCS1, PCDH1, SOD2, YARS2, RASGRF2, DIP2B, TNFAIP3, PHACTR1, ZNF518B, BICRAL, UNC79, IVL, NAPSA, CRYGN, CCBE1, PDCD7, ZNF875, LYPLAL1, MYL7, FER, CNBD1, VSIG4, CLVS2, CRTAM, TNFRSF8, PRDM10, PDCD1LG2, MINPP1, GPR141, EFHC2, PPL, SLC4A1, TMTC4, AGAP1, TBATA, KLF11, TRIB3, CAPN2, ANTXR2, IL1RAP, FBXL20, TFPI2, HELB, POU2F1, BLTP1, DMXL2, SFN, RNF217, ITGAE, BRWD3, CARMIL1, RHOB, HOMER2, VWF, RAPGEF6, PDE4C, TG, RORC, LAMA5, HSBP1L1, STOM, JDP2, HIPK3, ACVR1B, THBS1, MCC, RORA, PRDM2, PTGDR, CELSR2, SMPDL3A, HECW2, TCF7L1, DIAPH2, CD274, TIGIT, SHROOM1, SNX30, B4GALT6, DGKG, TTBK2, CTSK, FNDC1, SORL1, DENND5A, CDH1, MLXIP, MIA, IL12RB2, GNG4, ZC3H6, CFAP54, EPB41L3, TBC1D30, SEMA6D, NFASC, MDFIC, NHSL2, PTGER2, C7, IL7R, NBEAL1, APBA1, RNF135, SCML4, RASAL2, DERL3, PPP1R9A, AAK1, PFKFB3, DKK3, ENTPD1, FOXRED2, WIPF2, CA6, TSPAN2, PTEN, JADE2, MT-CO2, RAI1, RIPOR2, FZD3, CNTN4, IL1R1, GALNT4, TMEM170B, TULP4, FXYD3, NCEH1, GPR87, DISP1, KIF13B, PFKFB4, PKHD1L1, TGFA, TIPIN, EXD2, GLUL, PTPRB, GZMA, ARPP21, TSC22D3, STIL, ARVCF, ANGPT1, SACS, CEBPB, TMEM63C, DOHH, SELL, MAP3K15, EMB, LRP11
